Source: Rummagene, which extracts columns of genes from supplementary tables. Genes are given as human symbols even where the study used another organism, and not in the table's order.

Genes (345): ABAT, ABCA4, ABCD1, ACSL4, AFF2, AGMO, AGTR2, AHI1, ANKRD11, ANKRD28, ANOS1, AP1S2, APEX1, ARHGEF6, ARHGEF9, ARSF, ARX, ASMT, ASTN2, ATP6AP2, ATP7A, ATRX, ATXN3L, AUTS2, BCOR, BEX4, BPIFB6, BRWD3, CA6, CACNA1C, CACNA1F, CACNA1H, CADM1, CADPS2, CASK, CCDC40, CCDC88A, CDH8, CDH9, CDKL5, CFC1, CHD7, CHRNA2, CHRNA7, CIC, CIMAP1D, CNTN3, CNTN4, CNTNAP2, COL2A1, COL4A5, COMP, COP1, CREBBP, CRELD1, CRELD2, CSMD1, CTNNA3, CTNND2, CUL4B, CYB5R3, CYP1B1, DCX, DEAF1, DENND2B, DIPK2A, DISC1, DKC1, DKK1, DLG3, DLG4, DLGAP2, DLX5, DMD, DPP10, DPP6, DPYD, DRP2, DYM, DYNC1H1, EDA, ELN, EN2, EYA1, FAM47B, FAM89B, FANCB, FBXO40, FBXW4, FGD1, FHIT, FKRP, FLNA, FLYWCH1, FMR1, FOXC1, FOXD3, FOXE3, FOXG1, FOXL2, FOXP2, FRMD7, FTSJ1, GABRA5, GABRB3, GABRG3, GALNT13, GATA3, GATA4, GDF5, GDF6, GDI1, GK, GLI2, GLI3, GLO1, GLRA3, GLRB, GPC3, GPC6, GPR50, GRIA2, GRIA3, GRIK2, GRIN2A, GRPR, GTF2I, HAX1, HCCS, HDAC6, HNF1B, HOXA1, HOXA10, HOXA11, HOXB1, HOXD13, HPRT1, HSD17B10, HUWE1, IDS, IGF1R, IKBKG, IL1RAPL1, IL9R, IMMP2L, INSL3, IRF6, ITGB3, ITIH6, JAG1, JMJD1C, KDM5C, KIAA1586, KREMEN2, L1CAM, L3MBTL4, LAMB1, LAMP2, LIMK1, MACROD2, MADCAM1, MAFB, MAGED2, MAGEE2, MAOA, MAP3K1, MAP3K15, MAP7D3, MDGA2, MECP2, MED12, MET, MID1, MITF, MPZ, MTHFR, MTM1, MTNR1A, MTNR1B, MYCN, NBEA, NDP, NDUFA1, NEXMIF, NF1, NGF, NGFR, NHS, NIPA1, NIPBL, NKX2-2, NKX2-5, NLGN3, NLGN4X, NOTCH1, NOTCH2, NPTX2, NPY1R, NPY5R, NRCAM, NRXN1, NSD1, NUFIP1, NUFIP2, OCRL, OFD1, OPHN1, OR1C1, OTC, OTX1, OXTR, P2RY4, PAFAH1B1, PAK3, PAQR4, PAX3, PAX6, PAX8, PCDH10, PCDH9, PCSK1N, PDHA1, PGA5, PGK1, PHF6, PHF8, PIGV, PITX2, PKMYT1, PLD5, PLP1, PLP2, PMP22, PORCN, POU6F2, PQBP1, PRKN, PRPS1, PTCH1, PTCHD1, PTEN, PTPN11, RAB11FIP5, RAB39B, RAB3A, RAI1, RBFOX1, REL, RELN, RNF133, RNF148, RNF8, ROR2, RPL10, RPS6KA3, RUNX2, SAGE1, SALL1, SALL4, SATL1, SCN7A, SCO2, SEMA5A, SHANK2, SHANK3, SHH, SHROOM4, SIX2, SIX3, SLC16A2, SLC25A12, SLC4A10, SLC6A4, SLC6A8, SLC9A6, SLC9A9, SMC1A, SMS, SNAP25, SOX10, SOX2, SOX3, SOX9, SPRY3, SRPX2, ST8SIA2, STX1A, SUCLG2, SYN1, SYNGAP1, SYP, SYTL5, TAS2R1, TBX1, TBX3, TBX5, TCOF1, TEP1, TGFB1, TGFB2, TGFBR1, TGFBR2, TGIF1, TIMM8A, TIMP2, TLE2, TNFSF18, TP63, TRAPPC10, TRAPPC9, TRO, TRPS1, TSC1, TSC2, TSNAX, TSPAN7, TSPOAP1, TWIST1, UBE2A, UBE2NL, UBE3A, UNC93B1, UPF3B, USP9X, VAMP7, VSIG4, WDR62, WNK3, WNT2, WT1, XPO1, YY1, ZCCHC13, ZDHHC9, ZEB2, ZIC1, ZIC2, ZIC3, ZIC4, ZNF41, ZNF599, ZNF674, ZNF711, ZNF81, ZNRD2
Column: pone.0093409.s001.xls-Gene_Panel-GENE
Caption: include candidate genes associated with DD/ID, microdeletion/microduplication syndromes, congenital anomalies, and autism spectrum disorders (**Table S1**)  List of 355 genes in the targeted sequencing panel.(XLS)  Click here for additional data file

Genes (261): ABAT, ABCD1, ACSL4, AFF2, AGMO, AGTR2, AHI1, ANKRD11, ANOS1, AP1S2, ARHGEF6, ARHGEF9, ARSF, ARX, ASTN2, ATP6AP2, ATP7A, ATRX, ATXN3L, AUTS2, BCOR, BEX4, BPIFB6, BRWD3, CACNA1C, CACNA1F, CACNA1H, CADPS2, CDH8, CDH9, CDKL5, CHD7, CHRNA2, CHRNA7, CIC, CNTN3, CNTN4, CNTNAP2, COL2A1, COL4A5, COMP, COP1, CREBBP, CSMD1, CUL4B, CYB5R3, DCX, DEAF1, DIPK2A, DISC1, DKC1, DLG3, DLG4, DLGAP2, DLX5, DMD, DPP10, DPP6, DPYD, DRP2, DYM, DYNC1H1, ELN, EN2, EYA1, FAM47B, FANCB, FBXO40, FBXW4, FGD1, FHIT, FLNA, FMR1, FOXC1, FOXG1, FOXL2, FOXP2, FTSJ1, GABRA5, GABRB3, GABRG3, GATA3, GATA4, GDF5, GDI1, GK, GLI3, GLO1, GLRA3, GLRB, GPC3, GPC6, GRIA2, GRIA3, GRIK2, GRIN2A, GRPR, HCCS, HNF1B, HOXA1, HOXB1, HOXD13, HPRT1, HSD17B10, HUWE1, IDS, IKBKG, IL1RAPL1, IL9R, IMMP2L, IRF6, ITGB3, ITIH6, JAG1, JMJD1C, KDM5C, L1CAM, LAMB1, LAMP2, LIMK1, MACROD2, MAGEE2, MAOA, MAP3K15, MAP7D3, MDGA2, MECP2, MED12, MET, MID1, MITF, MTM1, MYCN, NBEA, NDP, NDUFA1, NEXMIF, NF1, NHS, NIPBL, NKX2-5, NLGN3, NLGN4X, NPTX2, NPY1R, NPY5R, NRCAM, NRXN1, NSD1, NUFIP1, NUFIP2, OCRL, OFD1, OPHN1, OTC, OXTR, P2RY4, PAFAH1B1, PAK3, PAX6, PCDH10, PCDH9, PDHA1, PGA5, PGK1, PHF6, PHF8, PITX2, PLD5, PLP1, PMP22, PORCN, POU6F2, PQBP1, PRKN, PRPS1, PTCH1, PTCHD1, PTEN, PTPN11, RAB11FIP5, RAB39B, RAI1, RBFOX1, RELN, RNF8, ROR2, RPL10, RPS6KA3, RUNX2, SAGE1, SALL1, SALL4, SATL1, SCN7A, SEMA5A, SHANK2, SHANK3, SHH, SHROOM4, SIX3, SLC16A2, SLC25A12, SLC4A10, SLC6A4, SLC6A8, SLC9A6, SLC9A9, SMC1A, SMS, SNAP25, SOX2, SOX3, SOX9, SPRY3, SRPX2, ST8SIA2, SYN1, SYNGAP1, SYP, SYTL5, TAS2R1, TBX1, TBX3, TBX5, TCOF1, TGIF1, TIMM8A, TLE2, TNFSF18, TP63, TRAPPC10, TRPS1, TSC1, TSC2, TSNAX, TSPAN7, TSPOAP1, TWIST1, UBE2A, UBE2NL, UBE3A, UPF3B, USP9X, VAMP7, VSIG4, WNT2, WT1, YY1, ZCCHC13, ZDHHC9, ZEB2, ZIC1, ZIC2, ZIC3, ZIC4, ZNF41, ZNF599, ZNF674, ZNF711, ZNF81
Column: pone.0093409.s001.xls-Target_of_interest-Gene

Paper: PMC3972136
